Source: Rummagene, which extracts columns of genes from supplementary tables. Genes are given as human symbols even where the study used another organism, and not in the table's order.

Genes (8): F5, DIO2, F2, DIO3, MAB21L3, ATP5PF, ACKR2, F3
Column: 3649FileS5.docx-0-Population
Caption: Click here for additional data file

Paper: PMC5677153
